Paper: PMC4214671
Gene lists read by software from the paper's tables and supplementary files (Rummagene). Names were converted to human gene symbols, whatever the organism studied; row order is not kept.

Column: pone.0109879.s001.xlsx-16S_Q3_std_curve_data-Well
Caption: contained 0.63 fold the quantity (P<0.00002) of gtrA mRNA detected in wild type cultures (**Data S1**)  Data from QPCR experiments and primer set efficiency analyses. (XLSX)  Click here for additional data file
Genes (8): C12orf57, C2, C3, C4A, C5, C6, C7, C9
